Paper: PMC10264529
Gene lists read by software from the paper's tables and supplementary files (Rummagene). Names were converted to human gene symbols, whatever the organism studied; row order is not kept.

Column: 262_2023_3401_MOESM1_ESM.xls-GO_IO-Table_S2_GO_Annotations_for_the_27_IO_score_genes
Caption: Supplementary file1 (XLS 104 KB)
Genes (27): KYNU CXCL13 SFRP1 PSMB9 KMO S100A8 ASPN PLAAT4 DUSP5 HTRA1 APOD RTP4 ITM2A SPTLC2 FOXC1 TNFAIP8 COL2A1 GZMB IDO1 CD52 PTGDS KRT16 CXCL11 CCL5 TNFSF10 MIA IL23A
